Gene lists read by software from the paper's tables and supplementary files (Rummagene). Names were converted to human gene symbols, whatever the organism studied; row order is not kept.

Genes (6): ABCG1 ABCG5 APOB CDH13 COMT RORA
Column: v1.xml-Table_1-Gene

Paper: PMC7269811
